Paper: PMC8248550
Source: Rummagene, which extracts columns of genes from supplementary tables. Genes are given as human symbols even where the study used another organism, and not in the table's order.

Column: fcell-09-622021.nxml--Core_mRNA
Caption: construct the potential ceRNA network of SSc-ILD, which included 69 nodes and 73 edges (**Table 2**)  The DEmiRs, core mRNAs, and predicted lncRNAs in the ceRNA networkDUSP1, EDN1, IGF1FOS, GPM6BSTC2ACVRL1FOSCOL1A1FSTL3
Genes (5): ACVRL1, STC2, FOS, COL1A1, FSTL3
